Paper: PMC5896114 (part 3 of 3)
Source: Rummagene, which extracts columns of genes from supplementary tables. Genes are given as human symbols even where the study used another organism, and not in the table's order.

Column: 12864_2018_4647_MOESM7_ESM.xlsx-orthologs_of_698human-Gene_name; 12864_2018_4647_MOESM1_ESM.xls-human_gene-Associated_Gene_Name; 12864_2018_4647_MOESM1_ESM.xls-human_transcript-Gene_name
Genes (638): PFKL, PIK3CB, CREB3L3, AKR1B10, MAPK1, PPP1R3C, SUCLG1, AMY1A, NFKBIE, SYNJ1, SHC3, PIK3CD, GNAT3, PRKAR1B, LDHAL6A, INPP5B, PDHA1, RPS6KB1, ITPKB, INPP4B, FFAR1, ATF2, AMY2A, PRKCB, PRPS1, GYS2, SUCLG2, PIP5K1B, HMGCL, ALDH3B1, ATP1A2, EIF4E2, ALDH5A1, UGT1A4, PFKFB4, BAD, RPS6KB2, CALM1, PPP3R1, PPP3CC, NFKBIA, PLCE1, CS, PCK1, SLC5A1, PGK2, PRKCD, PLCD3, GMPPB, OVGP1, SHC1, UGT1A8, PRKAA2, ACSL4, TRPM4, KCNN4, MTMR7, RXRG, PIP4K2A, PIP5K1C, AMY1B, MCEE, ACSS3, RBKS, PDHX, PDHB, HAGHL, HMGCS1, LEP, GNPNAT1, NANP, MAPK3, SHC2, SDHA, FCSK, AGL, ENO2, ATF4, CRYL1, HOGA1, RPS6, DCXR, CREB3, ME2, ATP1B2, PIP4K2B, PPP4R3A, IDH3B, PPP1R3D, ACSM3, ITPKA, SOCS4, GMDS, STK11, G6PC3, PLCZ1, LDHD, FOXO1, UGT2A1, CRKL, DLAT, KCNMA1, ACSM6, EIF4E, ADCY4, PPP1R3E, PLCB3, PI4K2A, HK3, ALDOC, AKT3, STAT3, GAPDHS, DHRS13, ACADM, PTPRF, PPP1R3F, GALM, G6PC1, IPMK, ADCY8, TNFRSF1B, ACOT12, PRKAG2, UGT2B4, PMM1, JAK2, RELA, ATP1A1, TKTL2, GCSH, PIP4K2C, CPT1A, ATP1A3, TSC1, PRPS2, SHMT2, NRAS, SLC2A2, ACSM4, LALBA, ADCY6, KCNN3, SREBF1, AKR1B15, L2HGDH, PPARA, AKR1A1, PLCH1, PI4KB, ACSL1, UGT1A9, CPT1B, PPP4C, NFKBIB, PLCH2, UGT1A3, MTMR2, SIK1, GRB2, PRPS1L1, CAMKK2, PPP3CB, MIOX, RYR2, HEXB, GFPT2, BRAF, GLO1, AMY2B, SORD, RXRA, SLC27A4, PCCA, ACSS1, GPR119, GLUL, CRTC2, SOCS2, AKR1B1, PYGL, ITPK1, INPP4A, IDH3A, ADIPOR1, SHC4, PDX1, TPI1, SYNJ2, SHMT1, PTPN11, CACNA1F, B4GALT2, SOCS3, PHKG1, AKR1E2, SLC37A4, UGT1A10, SOS1, PRKACB, PRKCQ, PPP3CA, PLCG1, UGT2B10, SOS2, HMGCS2, RAF1, HEXA, ADH1A, DERA, PRKAR1A, PCCB, PIK3CA, ACSS2, PHKB, OXCT1, LDHB, GYS1, UGP2, ACLY, HMGCLL1, GLYCTK, CYB5R5, MTOR, CYB5R1, ADH1B, SLC27A2, INPP5K, PRKCI, PC, XYLB, G6PC2, FBP1, UGT1A5, TKTL1, PKM, PGM1, BPGM, CHUK, CD36, PIKFYVE, CAMK2D, PFKM, CAMK2A, PDE3B, RIMS2, GPI, CACNA1C, HK2, AACS, NFKB1, MGAM, FLOT2, MTMR6, PGLS, CREB3L2, CAMK2G, PLCD1, SIRT1, TREH, ACSM2A, KHK, AFMID, GCG, B4GALT1, PPP1CA, GIP, ACADS, PRKAB2, UGT2A2, UGT1A1, CAMKK1, LDHC, ARAF, ACYP1, FXYD2, INPP1, IMPA1, RPS6KA1, GAPDH, GSK3A, CREB3L1, ADPGK, ADH5, ECHDC1, IKBKG, FBP2, INPP5E, CHIA, TNFRSF1A, TAS1R2, UGT2B11, CREB5, IL6, MLXIPL, GNPDA2, DLST, UGT1A7, PPP1R3B, PRKAB1, GAD2, PIK3C3, LTA, MTMR8, AKT1, CHRM3, GNAS, SIK2, CALM2, ENO3, PYGM, PI4KA, DHDH, CALM3, CYB5R3, KCNMB1, NPY, UGT2B17, OGT, HAO2, CACNA1S, ADCY1, ALDH1A3, KCNJ11, PRKCE, GRHPR, PGM3, PIK3C2G, EIF4EBP1, SDHB, HIBCH, ALDH3A2, GLB1, EIF4E1B, SLC27A5, ADCYAP1R1, UGT1A6, PIK3CG, INSR, IDNK, IRS4, SLC2A5, MAPK8, KCNMB2, ALDOB, PI4K2B, DLD, PGM2L1, GBE1, SLC27A1, PTEN, ACSBG1, GALT, GALK1, KCNN1, GNE, MTMR4, PGP, MTMR1, PFKFB2, MPI, SNAP25, GCK, RPEL1, CREB1, CREB3L4, INPP5A, PRKCZ, ACAT1, CACNA1D, CYB5R2, AGRP, ADH6, TNF, ACYP2, ALDH3A1, GANC, ATP1B1, ECHS1, PKLR, ABCC8, CAT, GCGR, PPP1CB, ATP1B3, H6PD, KCNMB3, HAGH, PFKP, PLCB4, SOCS1, FH, PGD, TAS1R3, PIK3R1, SLC2A1, DBT, OGDH, PHKG2, ACO2, MMUT, SUCLA2, PPARGC1B, ACSM2B, INPP5J, PRKACG, ADCY9, GAA, BDH1, ELK1, PRKCG, ABAT, MAP2K1, MTMR14, IRS1, MDH2, ACSL3, NANS, PPARGC1A, ENO1, SH2B2, NOS3, TRIP10, UAP1, ALDH6A1, TKFC, IMPA2, PIK3C2A, CRK, PRMT1, ADH4, HADHA, MKNK2, PTPN1, PIK3R5, ADCYAP1, PMM2, GSK3B, MKNK1, LIPE, CYB5R4, GBA3, CBLB, PTPA, BCKDHA, MLYCD, GLP1R, CAMK2B, MAPK9, PYGB, OGA, CMAS, RAPGEF4, MAPK10, POMC, PCK2, OGDHL, ITPR3, KCNU1, FLOT1, SI, ADH1C, ALDH9A1, SDHC, OCRL, ENPP1, PHKA1, GAD1, HAO1, SLC2A4, RPTOR, UXS1, PGAM1, UGT2B7, IKBKB, IPPK, GUSB, RPS6KA6, ACSL6, TALDO1, CALML3, HRAS, UGT2A3, ENOSF1, MAP2K2, VAMP2, ALDOA, KCNMB4, LCT, ADCY5, BPNT2, KRAS, PGAM4, NPL, PPP1CC, LEPR, PHKA2, CHIT1, TBC1D4, ACSM5, ACSL5, ALDH3B2, GFUS, ADIPOQ, PCLO, PIK3R3, EP300, GLDC, CBL, TRIB3, NR1H2, ADH7, KCNN2, RGN, GFPT1, PDHA2, SLC27A3, PIP5K1A, ME3, ALDH16A1, ALDH1B1, AKT2, ACACA, RPS6KA3, CREBBP, CALML5, INS, GNPDA1, PGAM2, UGDH, PPP3R2, PGM2, INPPL1, MTMR3, IDH3G, TRAF2, ATP1A4, ADCY3, RPE, PPP4R3B, ALDH2, RPS6KA2, PRKAG3, ISYNA1, KL, AMT, BCKDHB, UGT2B28, RXRB, IDH2, FASN, PRKAR2A, ACO1, ITPR2, UAP1L1, PFKFB3, ACOD1, CPT1C, HK1, RHOQ, LDHA, SLC27A6, RAPGEF1, EHHADH, AMY1C, ACAT2, G6PD, PFKFB1, CBLC, NAGK, PLCB1, PLCD4, NR1H3, STX1A, HKDC1, PIK3C2B, PDPK1, GMPPA, GALE, ACSM1, ITPR1, PRKAG1, ALDH7A1, RHEB, PRKACA, TRADD, BDH2, ATF6B, ENPP3, RENBP, UGT2B15, INPP5D, HADH, ITPKC, RPIA, FPGT, PRKAR2B, GNAQ, MDH1, CDIPT, HYI, MLXIP, MTM1, IRS2, MLX, AGXT, PGK1, PIK3R2, ATP1B4, PRKCA, GLA, ACACB, ME1, CALML6, PRKAA1, LDHAL6B, MINPP1, TKT, TIGAR, RAB3A, ADIPOR2, IDH1, ACSBG2, TSC2, CCKAR, SORBS1, ADCY2, EXOC7, ADCY7, PPP1R3A, GNA11, AMDHD2, PLCG2, INS-IGF2, PIP5KL1, SDHD, PLCB2, OXCT2

Column: 12864_2018_4647_MOESM7_ESM.xlsx-orthologs_of_698human-Chicken_gene_name
Genes (424): STAT3, PIP5K1A, ENPP3, HYI, PHKB, PI4KB, PYGL, RYR2, PLCD4, CHIA, IDH3B, PFKFB1, ACAT2, ATP1B1, ADCY9, TALDO1, SOCS4, SOS1, IDH3G, IDH3A, PRKCA, DBT, PRKCZ, GCG, CREB3L2, PPP1R3D, PHKA2, PIK3C3, ACOD1, PIP4K2B, PPP1R3B, STX1A, TRAF2, SLC27A6, GPR119, GSK3B, PMM2, GNPDA1, ACSL5, GNPNAT1, GFPT1, IMPA1, ALDH7A1, NRAS, ISYNA1, SLC37A4, IDH2, PRKAG2, CAMK2G, RPS6, PRKAR2A, TIGAR, ENO2, SNAP25, PFKM, IL6, TRADD, ACSS1, RAF1, PKM, KCNN3, PPP1CA, PRKCI, RPIA, HAGH, ATF2, PYGB, ADCY5, UAP1, ADH5, ACSL3, PGD, ALDOC, INPP5K, ATP1B4, HMGCL, ITPKA, ATP1B3, FPGT, RAPGEF1, PRKCD, CMAS, SORD, BCKDHB, ME1, INPP4A, MAPK8, AFMID, CBLB, MLXIP, GALM, HAGHL, PCK1, CALML3, FXYD2, AKT3, PIP4K2C, CREB3L1, PPARA, PRKAR1B, PPP3CC, MMUT, PGAM1, RPS6KB1, RXRG, GLO1, BDH2, GALT, HAO1, RPS6KA3, FH, GFUS, MTMR14, ACYP1, GNE, RHOQ, CREB3L3, PLCG2, GBE1, SREBF1, GNAQ, SLC27A1, PIK3CA, PCCB, INSR, TKFC, ENO3, ITPR3, PGLS, OGDHL, PIK3C2B, PI4KA, PDHB, HK2, MTMR2, GPI, CS, INPP5A, NFKBIB, SLC27A5, FASN, ACSBG2, LCT, PFKL, EP300, PIK3R5, TKT, ECHDC1, MAPK10, IKBKB, PRKAG3, PFKFB2, EIF4E2, AACS, HEXA, PIP5K1B, GNAT3, PLCG1, B4GALT2, BDH1, PLCB1, AKR1B1, SOCS2, ENO1, IDH1, PRKCQ, KCNU1, EHHADH, SHC1, IRS1, ACSS3, GYS2, MTMR8, GNPDA2, ACSL1, INPP5D, SYNJ1, ALDH5A1, PTEN, FOXO1, ACSM3, INPP5B, GALK1, PRKACB, ACOT12, GMPPB, CAT, CRYL1, CYB5R3, ECHS1, ATF4, HAO2, MKNK2, SLC2A2, UXS1, PGM2, OGA, RPS6KA2, G6PC1, SHMT1, SIK2, L2HGDH, PIK3CD, PDPK1, ACAT1, ACO1, GLYCTK, FCSK, PPP1CC, PLCD1, PPP1R3E, RIMS2, ADIPOR2, CBL, IPMK, MLXIPL, CRKL, CREB5, GRB2, MTMR6, SHC2, PRKCB, DLAT, ALDH1A3, PLCB2, KCNN2, OGDH, FLOT2, GRHPR, PHKA1, EIF4E, PTPRF, MPI, SLC2A5, PDX1, TSC2, MTOR, G6PC3, NANP, EIF4E1B, PRKAR1A, RPS6KA6, FBP2, PPP1CB, MDH2, BPNT2, FBP1, PRKAB2, CACNA1S, PPP3CA, INPP5E, HMGCLL1, CACNA1D, CHRM3, NFKBIE, GAPDH, SOS2, BRAF, PDHX, PPARGC1B, SUCLA2, ADCY7, ACLY, MTMR1, JAK2, TNFRSF1A, XYLB, KL, PRPS2, PRKCE, ADCY2, NPL, GAD2, PRKAA1, PFKFB3, POMC, RPTOR, ACADS, ADCY3, HMGCS2, PIK3CG, MAPK9, SYNJ2, SHC3, UGP2, ACSBG1, DHDH, OGT, ITPR1, PFKFB4, GALE, ACSS2, INPPL1, GLUL, TAS1R3, RELA, PFKP, CAMKK2, NANS, SDHB, CAMKK1, SDHA, INPP4B, PGM2L1, GLDC, MAP2K1, GCSH, PLCH1, LDHB, KCNMB1, RAB3A, ATP1A1, PRKAA2, ADIPOQ, PMM1, CYB5R2, CAMK2A, CHUK, DHRS13, IRS2, MCEE, SUCLG2, MDH1, UGDH, PTPN11, PPP1R3C, G6PC2, ADIPOR1, PIK3CB, PIKFYVE, SOCS3, PTPN1, GCGR, GANC, ADPGK, KRAS, NFKBIA, RPS6KB2, IMPA2, SUCLG1, ABAT, PTPA, AKR1A1, KCNJ11, CRK, PPARGC1A, EIF4EBP1, ITPK1, RGN, CAMK2D, ADCY8, PIP4K2A, GLP1R, CREBBP, MTMR3, CACNA1C, AGXT, SIRT1, TBC1D4, NFKB1, PIK3C2A, CPT1A, DERA, DLD, IDNK, PIK3C2G, PRKAG1, KCNMB4, AGL, PLCD3, PCCA, ACACB, PPP1R3A, ACO2, GAA, GLB1, MAPK1, CCKAR, BPGM, PGM3, HADHA, LDHD, PPP3CB, PRKAR2B, PLCB4, KCNN1, HEXB, PHKG1, UAP1L1, ADCY1, STK11, GNA11, SLC27A4, SLC2A1, LEPR, ALDH6A1, DLST, ACSL4, B4GALT1, PLCZ1, MINPP1, GLA, OCRL, GFPT2, SH2B2, MTMR4, HK1, AKT1, ME3, HKDC1, PPP4R3A, AMT, PGP, ALDOB, SOCS1, EXOC7, CAMK2B, RBKS, GUSB, PDE3B, NPY, RAPGEF4, ACACA, HADH

Column: 12864_2018_4647_MOESM5_ESM.xls-Sheet1-Human
Caption: loci, were downloaded from the OMIM database. Using Ensembl BioMart ID Mapping, we found **5**  Table S4. Human T2D-related gene database and their corresponding orthologues in mouse, chicken, frog and zebrafish. To integrate existing knowledge about T2D, 2620 human T2D genes were identified in our database. Correspondingly, 2395, 1843, 2040, and 2573 orthologues of human T2D genes could be found among mouse, chicken, frog, and zebrafish, respectively. All genes IDs were standardized as Ensembl gene IDs. (XLS 464 kb)
Genes (2168): UGGT2, NTF3, MAPK10, MBOAT2, FOXA2, CIRSR, GCHFR, MAGEE1, PRKX, MAP3K2, GLB1, FZD9, ADCY4, MC4R, ANK1, MAPK11, ZACN, SLC16A13, PLS1, KLF7, GATA6, CLTCL1, HSD17B4, GNAQ, HPSE, GRB2, NAMPT, LNPEP, ADRA1D, SLC16A9, DAND5, CARTPT, ROPN1L, DSG1, SLC2A10, LDLRAD4, PKLR, SVIP, ATG7, HAVCR1, OGDHL, MRPS33, FGA, POU2F1, DCD, SLC25A27, ACSL1, ITGA1, TRPC6, CHI3L1, KIR2DL1, MTOR, TFAP2B, TACR3, PIK3C2A, VEGFB, GNG11, ALX4, LRGUK, DEFB104A, TRPM2, PDGFA, PDGFB, C5, BIRC2, AGMO, L3MBTL3, CORO1C, FABP3, IL12B, B2M, EIF4E2, BPI, IFNA13, CAPN10, PRKCE, NLRP3, EIF4E1B, EIF4A2, LTF, STXBP3, FGF9, IGF2BP2, HLA-DQA2, SRD5A2, OR10J5, SLC17A5, NOS1, EBP, NR0B2, PRKCG, MPZ, PRKAR1B, SUCLA2, APOB, SIRT3, PYY, MBOAT4, MTNR1A, CHUK, PLA2G4A, GOSR2, EIF4B, CUL7, STAB1, OR10Z1, GCKR, GNB3, EDN1, SLC22A2, DEFB1, SLC2A11, CCHCR1, CHEK2, UCHL1, NPPA, MICA, UBE2E2, TFB1M, MMP26, CPT1A, ADORA1, FRMD3, KAT2B, ZBED5, KCNJ10, KNG1, OR6N1, SEZ6L, CASR, ASNS, ACOT2, LCP1, EFNB2, SELE, OR2L2, INSR, GP6, GAD1, SOAT1, PIK3R2, CDK4, MAP3K5, AIFM1, PPP2R2C, F5, HIRA, BLZF1, FFAR2, PCBD2, ADRA2C, GGT1, SLC27A4, FGFR3, CDK11A, DNAJB9, MDH2, MAP4K1, CDC123, CCND3, GPC5, KIF2A, TP53, MSTN, CD68, PPM1A, BGLAP, NDUFB6, MCM2, STAT4, NAT2, ATP8A1, KLF3, ADCY5, DGKH, CD4, LIPE, REL, CRP, ALDH9A1, CISD2, BDH1, PNLIPRP1, NOS3, IRS4, FADS1, APOD, GNG3, LPL, MAEA, CRHR1, RBM17, MAX, WNT1, SLC2A4, DLL3, SLC24A4, GAPDH, DNAJB11, VNN1, MYD88, PSEN1, CCND1, PPP3R2, PPY, GLO1, ISG20, MAPK8, TH, UGCG, BMAL1, LPIN3, KIF11, CETP, NFYC, EHMT1, WNT16, CCL2, RETN, UCP2, PADI1, BUD13, ANGPTL4, LDHB, C2, ACVR2B, ZNF239, ENPP1, KIF6, VAMP4, PRKAG2, CAPN3, RND3, LCORL, ACD, ABCB6, DEPP1, DLL1, AOC2, NCOA5, TTC39B, GAD2, NAA16, GNG8, PPP1CB, MT2A, HNF4A, AMY1B, SLC47A1, GNGT1, CTSB, CNTNAP5, HMGCS2, NNMT, INPP5K, CFB, DUSP4, DEFA1, GNG7, PCK2, CALCRL, MAP4K3, RUNX1, JPH3, TRPM6, ELMO1, CALML6, WNT3, CLCC1, DFFA, NFATC4, HIF1A, PLA1A, GIMAP5, PIK3CA, MAP3K3, GATAD2A, PSMD9, ACAA1, PRDM5, GRB10, PIGF, MAPK7, GSK3B, WRN, AANAT, NPY1R, IFNG, IDH1, CELF4, HYOU1, DHDDS, STK3, PDE3B, VEGFC, DGKD, ESR1, IRF7, SYN2, MDH1, DUSP10, COX5B, ATF4, SLC30A8, GPR119, CST3, RARRES2, BRS3, STK17B, HES1, PGAM4, CYP2E1, ARMS2, TCERG1L, DIO2, HSPB1, PLA2G2A, PRKACG, PDIA5, TERF1, WNT7A, CYCS, MAP3K8, RIT2, PPM1B, GPD2, HLA-DQB2, RAD1, CDK7, COPA, ACAT2, PRPS1L1, FAM241A, EPHX2, CACNA1D, ITLN1, RRAD, CASQ1, MGAM, DLC1, GSTK1, GHRL, SORD, ALDH2, STXBP5L, XRCC1, AMY1C, PDHB, FZD7, APOE, ADA, PPP2R5B, APOC3, TGFB2, PLCG1, TNFRSF17, LMX1A, HCCS, OPRM1, TERF2, LY75-CD302, PFKL, WNT2B, FGB, FADD, CITED2, TNFRSF10B, ALDH3A2, IL1R1, SELENBP1, HFE, HMGCS1, GCK, PTH, LRPAP1, JUND, SAGE1, PPA1, HSPA1B, SLC2A1, MT1A, THBD, PSG1, EGFR, CSRP1, TNFAIP1, NPPB, HLA-B, POLE4, HNF1A, PRDM16, HADH, GNB2, KCTD15, RFX6, ITPR2, DLK1, KCNA7, THBS2, CALML3, RAMP3, NR3C1, ADAMTS3, TXNIP, AGPAT4, TLL1, OGT, SERPINA12, PBX1, NRG1, NOTCH1, BBS4, RAMP1, KIR2DS4, KLF6, CSMD1, HSPG2, WFS1, DR1, RELA, SDHD, CRTC2, FGF14, G6PC2, ARNT, ECHS1, ACTG1, DCTN1, HSPA1L, F12, STK32C, ATIC, KIRREL2, PTPRR, PSMD6, JAK2, ELK1, TTR, IDH3G, MYL2, VPS26A, APOM, APOA2, FBP1, CHGA, HNMT, DGAT2, DLAT, KLF5, RB1CC1, GNG4, NR0B1, PPARG, AKR1B10, CCKAR, KLF13, USP2, ACOT7, GLYCTK, AOC3, SP6, CD163, ACAD10, BGN, RPTOR, CAGE1, EXOG, EDNRA, HHIP, FGF16, QRSL1, CNTF, DOK5, COASY, SYT11, SOX13, IMPA1, CFD, CTF1, CDH22, TMEM18, EP300, HNF4G, PDX1, DUSP9, PSMD4, MYH9, KLHDC3, PCNT, HMOX1, AQP4, KCNK16, NFE2L1, FADS2, DVL2, GPAT2, STS, HRC, HBA2, GPAT4, ULK2, LIPF, PPP3R1, PKN2, PNPLA3, HRAS, CEBPB, FGFR2, DLD, CR2, PTRH1, RORC, BCHE, PTPRG, CSF2RB, FZD3, OR2AG1, MADD, SLC25A20, BIRC7, MLXIPL, HEMGN, PAX4, CASP6, HK3, SLC9A6, FOXO1, ERBB3, FOSL1, LDHA, SIRT1, MAP4K5, PTGS2, ZBTB17, MRAS, MRPS31, STAR, CAD, NUAK2, VAMP2, GREM1, CDK19, BCL2A1, SRPRB, OR52I1, ZNF7, IL15, FZD4, REG3A, HSPA6, PLAT, CST1, STAB2, CHP1, SDC2, GHSR, SOS1, MEF2C, SRPRA, CNBP, KAT2A, IL1R2, DNM1, BCL2L1, BACH2, ATF3, HK2, KCNJ3, B4GALNT2, ADD1, DSPP, BTC, CDCA8, DMPK, ZFAND3, NFKBIB, IL3RA, SHC3, MAPK8IP2, APCS, APOL1, SRR, PNLIP, CYP7A1, DGKG, APOA4, MAST4, TRIM68, IRGM, SLAMF1, SLC27A1, APRT, OXCT2, GNAS, SLC6A4, CACNA1B, NFKBIA, AGT, CCN2, ETFDH, ARSA, MOK, MED25, F3, DNER, AQP9, MOB2, DUSP22, SLC67A2, CALML5, MAP3K7, ZFP69, TNFRSF25, S100A9, CREM, FABP1, KCTD12, PPARD, HMGCR, CPT2, F2, MAP2K6, TRPM5, RRM2, CDK5R1, SDHA, PC, PGF, C1QTNF1, PSMB8, PLAGL1, DTX3, TPI1, IGFBP2, SYN1, UBL5, RPL29, HLA-DRA, PPOX, AMBP, SEC16B, SLC14A1, HLA-DPA1, MAPK3, MBTPS2, DVL3, BCAT1, NLRP6, SNAP23, SLC35G5, APPL1, KLF15, MUTYH, ARX, CNR1, ABCC2, PDK1, CPE, CPVL, AKR1A1, CYBA, F11R, PAPSS2, SDF2, TBC1D4, FEM1B, UGT2B15, PPIA, ATP5PO, POLD4, TCF15, CAPN5, KCNJ6, PTPN7, WNT9A, TSPYL2, DUSP2, DHPS, FGF20, NEUROD1, ELMO2, ULK1, VAMP3, ACHE, ECE1, CLEC2L, HDAC9, CTSH, CD36, NR1H4, UCP3, YBX1, ETFB, ACTBL2, OXSM, SHC2, ATN1, PHKA2, SLCO1B1, MCM10, CISH, MYC, SFRP5, MGST3, HLA-DRB1, RASGRP2, PLIN1, BTK, SSR1, PTPN5, NFYB, SGCG, PTGDS, ABCG1, ACAT1, ADRB1, CCKBR, PNLIPRP3, TACR1, NOX4, ANXA5, SLC2A2, STK33, PREP, ACP7, ALDOB, TNFSF10, NR1I3, CDKN2A, MBTPS1, SP1, PDLIM5, GNAI3, GAS2, STXBP4, IL13, UCP1, ADAM17, ANXA1, GNAI1, SHISA9, NSA2, MAP2K1, SLC5A1, CBR3, CILP2, ACOX2, NDUFAF3, CES1, CDC25B, DGKB, STK4, WDR62, OR2T10, CD40, TRIAP1, ADCY1, CCDC60, ATF2, KDR, ESRRB, MAP4K2, CMKLR2, AKT3, NKX2-2, PKD1, MLST8, ZMAT4, ALOX12, CCND2, WNT4, CBL, FN3K, CRTAM, LIPG, STEAP1B, RRM1, LEF1, INS, DCAF17, SDHB, ACR, BHLHE22, RPS6KA2, ADM, HOOK2, MECOM, PLA2G10, TFPI, PRKCQ, NUCB2, MAN2A1, MAPK8IP1, ST3GAL5, PLPP2, SHBG, CTBP1, CA2, C5AR2, SMARCB1, UBB, HGD, COX7A1, INSM1, MMP1, HSPA5, FITM2, TGFBR1, HTR2A, IMMP2L, ADCYAP1, FUT7, NPY4R, KCNQ1, MFN2, KCNJ11, FZD2, TGM2, SNAP25, SPINT3, GPI, RAP1B, CLMP, EGF, ITGA2, TCF7L2, IL1RN, SGSM2, SLC27A5, FGF19, CLCN6, HMGA1, KCNA5, HHEX, EDNRB, KCNJ9, GYS1, AGPAT2, PLA2G1B, PTEN, ZGLP1, BECN1, CD33, SCGB1A1, HLA-DQA1, CCL11, NLK, RPS6KA4, GPX3, ING2, NDFIP2, PTF1A, FBN1, AHI1, KLF11, RORA, KLF14, WNT5A, PHKA1, PTER, ADIPOQ, CNBD1, ENTPD1, ALB, SDHAF4, TSPAN9, OR6F1, SLC9C1, PDHA2, APOA1, PTPRC, G6PC1, TLR2, PAX6, MGAT4A, KLF4, HBB, SIRT2, CD3E, MAPK9, DGKA, CHDH, IGF1R, FGF8, BCL2, VWF, NTF4, PDPK1, NUMBL, OR2G2, GSTM1, SH3BP4, DDOST, PIN1, KSR2, HDAC2, GNG12, RBM45, CALCR, PSMA6, NLRC5, RAC1, PPP1R3A, OR6K6, GCGR, PSMB9, CYP27A1, NKX6-2, GK, PDK4, KCNB1, MMP7, PRKAR1A, PRKAG1, VGF, IL10, LMNB2, NRF1, HNF1B, FOXP2, RXRB, IDH2, FAAH, TXK, RBMS1, OR1N1, SORCS1, H6PD, FZD1, PGK2, ERBB4, RBPJ, GALNT2, FAS, ICAM1, NPC1, WNT6, NR1H3, AKT2, CBLB, AVP, SEPTIN5, SCN1B, SLC19A2, DDAH2, NPY, UTS2, SHC4, ITGB7, SERPINF1, PAK1, NFKB1, RXRG, TMEM108, ADRB3, GNB5, TERF2IP, KCNJ4, CAV1, PCBP3, CLOCK, SLC9A1, ACE2, MAML2, BAZ1B, PRKAR2A, PHOX2A, HES5, ADCY3, HLA-DQB1, PIK3R3, PGAM2, GPR20, CRY2, CAMTA1, ANPEP, USF1, POTEM, PARL, CAPN2, ACOD1, LPAR2, DTX3L, RICTOR, RPS6KA5, ESRRA, ADCY9, SLC29A3, PINK1, NUMB, GNAI2, TF, OR2T1, GPR35, CCL5, CRY1, MT1E, NR1I2, TNFSF11, TGFB1, NYAP2, AVPR2, TLN1, FGF7, ANGPTL3, C1QTNF3, SCARB1, MC3R, MRPS9, CAT, SLC30A10, DEFB103B, ADCY7, AGTR1, MAP2K7, ACADSB, TREH, CACNA1C, IL33, GRK5, DUSP6, NHS, CAPN9, PDGFRA, OGDH, MBOAT1, SNW1, HUNK, CYP2D6, AKR1C2, PCBD1, MMP3, C3, WNT10A, ACSS1, SGK1, RHOQ, OR10A4, PON1, SFTPD, PASK, RASGRP3, ECE2, PCSK1, SDS, EPHB1, KEL, GNG5, BRAF, SIK2, HSD3B2, FGF2, ANKRD23, WNT10B, SRGN, ADRA2B, WDTC1, HSD17B3, TCF7, DUSP16, WNT5B, SERP1, YIF1A, PTPRM, MDM2, HK1, MIF, BAD, BPGM, TNF, SCD, SAA1, TFRC, CPB2, ICA1, HAMP, S100A6, NAT8, TCF7L1, ME1, RHEB, STK38, GLI2, CCK, RPS6KA1, TPP1, ACE, CS, CYP8B1, CHPT1, TNFRSF1A, PANK4, LY96, ONECUT1, CAMK2A, DUSP7, FXN, ASPA, JTB, VSIG10, PDZRN3, PYGM, LARS2, EEF1A2, ZMIZ1, AGTR2, IDE, LY75, DEFB104B, MAP3K1, SYVN1, ONECUT3, IFIH1, MAP6, GNB1, C1QBP, HMGCL, FFAR4, TNMD, BDKRB2, COBLL1, MAPK1, P4HB, MTCH2, TLR5, EVA1C, HSPA2, ETV5, SORL1, ACLY, CYP3A4, CASP3, CYP27B1, ALK, PPP3CC, AGER, DUSP5, MAP3K12, FOXC2, PIK3CG, POT1, PKM, ADRA1A, GPBAR1, EPO, CAPN1, FGF1, LTA, LRP5, SUMO4, MAPK14, DPP4, LPIN2, ITGB8, EIF2AK3, KLF8, CD1D, CLEC14A, MTR, BCL7B, DRD2, FKBP14, ITPR3, NCR1, CBS, CYP4A22, OR6N2, HBA1, SLBP, TNFRSF1B, PTPRD, HMG20A, SH2B3, NR4A1, ALDH7A1, HLA-A, CCDC190, GRN, CAMKK1, NEGR1, TIMP4, TPO, BFAR, MEFV, GNGT2, HMGA2, GC, PHEX, TSC2, ETFA, ADCY10, CRTAC1, SH3D19, SNRNP70, PEPD, PPP5C, CYP2J2, TNFRSF21, RAMP2, CALCA, SAT1, PRPH, SPHK1, RC3H1, NKX6-1, SLC7A7, ENSA, BEST1, FBN2, HHAT, ATP10A, MTTP, TIMP2, BMP7, POMC, RAF1, COMMD5, IL6, HPGDS, BMP2, IGFBP3, ITPR1, ARL15, MAP2K2, HIGD1C, CALM1, WNT8B, TAP1, CACNB3, ATP2A3, SLCO1A2, P2RY12, ACAA2, DUSP1, SLC33A1, IAPP, CETN3, PTPN2, PBX4, CAV2, MSMO1, BCL2L11, CXCR4, FHIT, ATP6V0D1, SH2B2, DBI, LPA, TRIB3, ABCG8, CEACAM1, HSD11B1, CD177, GFPT2, ACADM, PRKCB, DGUOK, ABCC9, GGTLC3, PPARA, CXCL10, TAB1, SSB, HTATIP2, CD44, COL1A1, DNAJC3, GNPDA2, LEP, CAMKK2, CDKN1B, BMP4, AGPAT1, IL4, TFAM, TNFRSF8, FGF17, FABP2, PHKB, CCL13, PTPA, EDEM1, OLFM4, SRSF1, LGR5, CCR2, WNT9B, CTRL, SPR, USP9X, SYT12, HKDC1, FAT1, DEFA1B, OASL, HDLBP, PRRT2, RPS6KB1, IGF2R, CALM3, NPR3, SLC15A4, PCNX2, TP53INP1, ZNF800, PCDH8, THADA, OR2T2, ARHGEF12, SMAD6, ARAP1, SLC27A6, ALDOC, RASGRF2, SST, HSPA1A, SOCS3, TSPAN8, FGF23, TEP1, GANC, HPX, RANGAP1, RFC2, NDUFB3, INS-IGF2, IRAK3, PLTP, ADRA2A, BBS10, HDGF, EYA1, KCNA10, TRPM1, PTPRN2, PCLO, IDH3B, NDUFA2, TENM4, SLC13A1, WNT3A, CAMK2G, PITPNC1, PRKAA1, SHH, AQP7, AR, SLC16A11, LCN2, C2CD4A, GCG, CREB1, CHAMP1, IL4R, AMY2B, CCNL1, ACKR3, TAB2, SELENOP, TCHP, CAMK1D, FGFR4, SGMS2, GAA, WNT11, TPD52, GPR183, ATP2A2, CAP1, PRC1, PRKACB, HAVCR2, MBL2, ST13, GYS2, TAS1R2, FOXP3, KLF1, PTPN22, APP, GP1BA, OR2T33, DDIT4, ZMYND8, TAS1R3, MAPK13, VEGFD, CFLAR, EXT2, OLAH, GSTA1, ALMS1, CACNA1E, FAM78B, PREX1, GSTA4, ELF3, KIR2DL3, HLA-DMB, MAPKAPK5, CBLC, CYP2B6, NPRL3, USP36, DGAT1, ACOX3, SPRY2, PAK2, PFKM, CAVIN2, PPP1R3B, CX3CR1, ERO1A, PBX2, LBP, PRKCA, OGA, PLEK, CACNA1A, DLST, MAPKAPK2, RPN2, FZD8, GPD1, ACSL6, NR3C2, VLDLR, PNPLA2, RMC1, FGF6, ZBED3, EIF4E, CYP17A1, LAD1, GSK3A, IGF1, DFFB, PRKCZ, SELENOS, CYP1A2, HP, COX10, KRT23, RPS6, CNR2, TXN, ATF6, SLC5A2, AMY2A, FGF11, TPK1, PIK3R5, XBP1, ITGB4, GPAT3, NPY2R, CDCA3, ADRA1B, TRPM7, DEFB4A, FH, SLC26A9, PPP1CA, TRAF2, CYP4A11, PPARGC1B, VDR, ALDH1B1, RASA1, LGALS3, KRT18, ACADL, FFAR1, AMY1A, PDE4D, ADH1C, ADAM30, MMP2, ABO, SPP1, P2RX7, NFYA, NTRK2, CFTR, HAS3, SREBF1, RHOA, SARDH, CYP2C9, NQO1, CDCA5, PLCB2, ARRB2, RTN4R, SEC31A, SUCLG1, DGKE, ILK, RASGRP4, CELSR2, IL1A, OR10K1, TRADD, NISCH, ABCG2, AZU1, SNX7, NANOS3, AP3S2, RXRA, PPP1R3D, RRAS2, SETBP1, AIRE, TATDN2, CLCNKA, ADAMTS9, AKR1B1, ARSF, JAG2, PEA15, NPL, MAP4K4, AGXT, PLG, HLA-E, UPK3B, MAML3, INSIG1, ZFAND6, GORASP2, MCF2L2, NOTCH2, PPP1R15A, MAPKAP1, FGF21, BRAP, CXCR3, PYCARD, IDH3A, ST6GAL1, FKBP8, HSD17B10, APLN, IARS1, PDCD6IP, PTPN1, GJA4, GAS1, RPS6KA6, IL5RA, MOG, BLK, KLRK1, DMD, DDX11, PDHA1, MACF1, ARFGAP1, TWNK, PDE3A, SSTR4, DUSP14, PTCRA, ATG9B, EXOSC4, CTSL, MS4A2, MTHFR, PRNP, TOR1A, KCNE2, SQSTM1, LCAT, NTRK1, REG1B, NEUROG3, KIR3DL1, ACSL4, AGPAT3, MKI67, ICAM4, CR1, MGLL, SLC12A3, PYGB, PRKAB2, IVNS1ABP, EXOC4, ACADS, MYDGF, SOD3, SLC25A3, CYP3A5, SOD1, AOC1, IRX3, TRAF6, EXTL3, PRKCI, NFATC2, TRPC1, GOT2, CTLA4, PPP3CA, FASN, PRKAG3, GRB14, MAP3K11, ISL1, DNTT, PCDHA4, ADPGK, ZPLD1, PDIA6, ACO2, F7, MAS1, FASLG, FGGY, GFPT1, CSF2, FTO, TLE4, CD38, GPAM, P3R3URF-PIK3R3, HADHB, CXCL12, PPP1R3C, CD14, SRC, INPPL1, JAZF1, REN, ANXA6, SMAD3, FOXA3, TGFBI, PON2, EIF2S1, FOXC1, PTPN11, TMPRSS6, ACACA, IRS2, MNAT1, FANCD2, SNTG1, DBP, ACSBG1, AGK, PRKN, CDKAL1, TRH, RAC3, JAG1, SPINK1, CPSF2, GNA11, GNG2, MIA3, MAPKAPK3, CDCA7L, WT1, NFKBIE, ACACB, TLR4, HJV, CYB5R4, DEFB103A, A1CF, HMBS, SRD5A1, DUSP8, MMAB, CDK5, IRS1, PKHD1, AKT1S1, CASP7, IP6K1, CREBBP, TNFRSF10D, HAS2, OCA2, ADRB2, ARHGEF11, PRKAR2B, BRCA2, CNDP2, SORCS2, BID, CTNNA2, GNG13, POU2F3, CXCR6, ACOXL, CAMP, OR6Y1, HM13, RPS6KB2, FCN2, ADCY2, GNG10, PTK2B, FGF3, EIF2AK1, ACADVL, OAS1, MAML1, CALM2, FHL5, NGF, SLC14A2, VCAM1, IL18, IGFBP1, KCNK17, CRAT, WNT2, PER2, ATG5, GH1, DDAH1, KLK1, GPX1, DAXX, BAX, CASP9, DHCR24, PDHX, FGF18, ABCC6, ACSS2, DECR1, HERPUD1, CAV3, OR10K2, DVL1, IKBKG, CHRM3, SCNN1A, GPRC5B, LDLR, CYP11B2, MOS, ERCC4, DTX1, MAN1A1, PIM1, CEL, POLD1, LTC4S, CYP19A1, ACSL5, MAP2K4, IL1B, PROCR, HSPA14, KLF12, ATM, ADAM28, NPC2, RASA2, PTK2, DTX4, PNLIPRP2, NOS2, CLEC16A, SMARCAD1, VPREB1, TSC1, FGF12, JMJD7-PLA2G4B, GAPDHS, BDH2, BSCL2, REG1A, PTGES2, POLR2D, SPPL3, FZD6, UTS2R, BDNF, TNKS2, MNX1, RPS6KA3, SLC1A7, TAS2R13, STAM2, GEM, NRAS, NR5A2, CTBP2, PPP3CB, OR6K2, RASGRF1, LIG4, IL2, PTPN9, CDKN1C, TNFRSF11B, TGFB3, CAVIN1, CAB39, MAP3K14, PFKP, KRAS, ENO1, STRADA, HTR2C, NOVA2, SIAE, ID1, CD8A, CDKN2B, CCL14, NEUROD4, PPP1CC, PARP1, STEAP4, CMIP, CYP2C19, KHK, CDKN3, LEPROT, PIK3R1, SEL1L, RAPGEF1, NCOR2, SOS2, HSPA4, PPP1R2, PIK3CB, DUSP3, AKT1, SLCO6A1, CXCL8, TIMP3, ITGB2, MAF, TBL2, WARS1, KLF10, RRM2B, RRAS, BCL11A, AP3S1, MMP9, CCR5, CMA1, ACOX1, TUB, TUBB4B, ACSBG2, CPT1B, TSC22D1, CACNA1G, GIPR, TCF4, FZD10, LPIN1, UBASH3B, FBP2, CYP11A1, APOC4, SOCS1, ARHGAP26, ADCY8, IL18R1, C2CD4B, ADIPOR1, CHP2, PRKCD, DTX2, FBLIM1, AP3B1, PGAM1, NCOA3, NF1, IGF2, HEBP1, PLCB1, APLNR, ERN1, KCNJ1, CEBPA, RASAL2, LINC02210-CRHR1, PTPRT, CTSA, DGKQ, DCDC2C, PIK3CD, CASP10, ITGB5, SLC3A2, NOX1, SLC1A5, GRP, SYT4, TNFSF12, RASGRP1, GPSM2, COMT, ACSL3, PRKAB1, MCAT, LARP6, GJA1, CTNNB1, RTL1, NOTCH4, NOS1AP, GLS, TUBA8, EGR4, SLC5A4, WNT7B, GNA12, ABCB1, HADHA, GLUL, PHKG1, TYK2, SYK, HSPB3, IL2RA, ENPP3, OR2T4, PDSS1, GK2, LRP6, PHLPP1, GIP, UGT1A1, RAPGEF5, GLP1R, FABP4, TERT, DUSP12, FGF22, PREB, GDF3, FZD5, ACP1, LCLAT1, EBI3, PRKAA2, LRTM1, ACO1, HSPD1, SORBS1, PRKACA, AHSG, IL6R, RBPJL, MARCHF1, CD40LG, MAFA, MYOG, CLPS, MED9, ENO2, PAPSS1, ENO3, MVK, EIF4EBP1, KLF16, EIF2AK2, RUNX2, ABCA1, RAPGEF2, KLK2, IL3, ULK3, FGF5, STK11, MME, SH2B1, DEFA3, TNFSF12-TNFSF13, HLA-DMA, UBC, SERPINE1, NR1H2, ALDOA, MPV17, PLB1, SYNE1, STRA6, NOTCH3, TGFBR2, FGF4, CYP2A6, SCNN1G, RAC2, CNDP1, GOPC, PDIA2, MTAP, DNAJC11, PPIG, EHHADH, IFNA1, ARID5B, KLF2, PEX5L, SHC1, CX3CL1, GALM, NOC2L, PTPRF, WIPI1, SLC11A1, CENPX, GNB4, CALD1, IL12A, GDF15, IL5, BCO1, PDK2, APAF1, PCK1, LEPR, SFRP4, GLYAT, VEGFA, FLNA, MKNK2, AGRP, DEFB4B, PLPP1, LMNA, MKNK1, ATF6B, MAP2K3, ITGB3, ASIP, GLIS3, WNT8A, TNKS, PCNA, MOGAT3, PIEZO1, VPS13C, TAGAP, FABP6, HSPA8, PPARGC1A, GHR, KDELR3, APOC1, ST3GAL4, SI, HDAC1, PTPRS, ABCC8, RBP4, HGF, SLC12A5, MAP2K5, EIF3K, SOCS2, UMOD, TCF20, ITGB6, PGK1, ADH1B, SDHC, GPR55, INSRR, REM1, SARS1, APOA5, STMN1, LAMA1, BIRC3, HIPK2, SELL, IRAK1, GSTP1, CGA, COMMD3-BMI1, PROX1, PHKG2, AQP2, CD300LG, FGFR1, ITGB1, FGF10, MAPK12, ESRRG, CYP2C8, LIAS, LIPC, MPHOSPH6, DDIT3, PYGL, PRICKLE1, DLL4, MAP3K13, OLR1, IKBKB, DGKI, CPT1C, SLC22A1, MET, ELK4, OR13G1, CYSLTR2, KCNJ15, PLCB3, PCSK9, SLC25A22, PCSK2, KCNIP3, MTNR1B, DGKZ, STX1A, SBDS, MEF2A, FGF13, STAT3, IFNL3, ALG8, MMP14, SUCLG2, SLC38A1, DYRK1B, ABCA4, CASP8, RAP1A, ASPM, ACTG2, CTDSP2, TNFRSF10A, NPY5R, PDGFRB, PTPRU, PTPRN, OXCT1, TIMP1, RNASE6, TRIB1, ADCY6, XIAP, ZFP57, CXXC1, ACAD8, EIF2AK4, FN1, SELP, ART1, ASPSCR1, SLC13A3, ADIPOR2, CYP1A1, BMI1, KCNU1, ZBTB7C, OGG1, TLR9, JUN, SFXN1, PLPP3

Column: 12864_2018_4647_MOESM1_ESM.xls-chicken_gene-Associated_Gene_Name
Caption: limited. Thus, based on the homology mapping in Ensembl Compara, we used 545, 352, 4**1**  Table S1. Carbohydrate/glucose metabolic genes in 5 vertebrate organisms. All genes IDs were standardized as Ensembl gene IDs. Respectively, 791, 593, 523, 666 and 698 carbohydrate/glucose metabolic genes were present in the zebrafish, frog, chicken, mouse and human genomes. All gene descriptions were from Ensembl BioMart. (XLS 2875 kb)
Genes (451): GCG, INPP5D, CAMK2G, GLP1R, MTMR8, ITPR3, PIP5K1B, PPARGC1A, ACO2, INPP5J, MAP2K2, CREB3L3, GLA, HEXB, CREBBP, CCKAR, PFKFB3, PCLO, PPP1R3C, ALDH5A1, NPL, OGA, ACSS1, ITPKB, PLCD4, NPY, CACNA1S, IDNK, UGDH, RAPGEF1, CREB3, GLDC, ECHS1, GRB2, IL6, ADH5, GNE, OGT, PIK3CA, IDH2, PPP3CB, PRKAB1, SIRT1, ACSS2, AGRP, TRADD, HEXA, SYNJ2, ADIPOR2, ACO1, PRKCQ, CAMKK2, PTPA, DLD, LDHA, ADPGK, PTPN11, PI4K2B, GNA11, PRKCD, MAPK8, GLUL, IDH3A, SUCLG2, CAMK2A, PRKCA, MMUT, RBKS, PIK3R1, PLCD1, SLC2A1, FCSK, ACSBG2, SHC2, GNAS, PFKFB4, NFKBIA, TSC1, CYB5R4, OXCT1, PLCZ1, TIGAR, SDHD, IMPA2, PRKAR1B, DHRS13, UGP2, EIF4EBP1, PRKAA2, ALDH9A1, GYS2, PRKAG3, AACS, DBT, PGM2L1, CS, SORBS1, RPS6KA6, MTMR4, ACYP2, RPTOR, PLCH2, SOCS3, SIK1, BCKDHB, PPP4R3A, PRKCZ, PYGB, HMGCS1, PLCH1, ENPP3, L2HGDH, PTPRF, PIP4K2B, GUSB, RPS6KA3, PI4KB, PIKFYVE, IDH3G, PYY, ACADS, CAMKK1, ACSL4, KCNU1, KRAS, INPP4A, GMPPA, PPP1R3D, NFKBIE, ADCY8, ENO1, SOCS1, SOS1, FLOT2, ACSL3, AGXT, TKT, MTMR2, PRKAR2A, CBLB, KCNN1, PLCD3, LCT, MTM1, NFKB1, IRS4, CHRM3, SI, GFUS, PDE3B, ABAT, UAP1L1, TPI1, AKT3, JAK2, GALT, HADHA, UXS1, PKM, EIF4E1B, RPS6KA2, GSK3B, DERA, HMGCLL1, ADCYAP1, ACSS3, GLB1, ADIPOR1, ADCY2, ADCY7, INPP4B, RAF1, SOCS2, PFKP, SUCLA2, MTMR7, FOXO1, CAMK2D, OGDHL, CHKA, MTMR6, HIBCH, SHC4, RPS6KB1, GNAT3, NANP, ALDOC, MKNK2, IPPK, OCRL, DNAAF10, PGD, SHC1, CALML3, PIP4K2A, HYI, SLC27A5, ITPK1, ATP1B3, CMAS, PFKM, SIK2, ADIPOQ, MLXIP, MTMR3, MDH2, PRKAR1A, PDHB, ECHDC1, SHMT1, GBE1, XYLB, CACNA1D, FBP2, HAO2, ALDH1A3, PHKG1, GNPDA1, GMDS, TNFRSF1B, PRKAA1, HMGCL, HAGH, B4GALT2, BRAF, PPARA, PLCE1, FBP1, CYB5R2, GFPT1, ADH6, AMT, HAGHL, CYB5R3, PPP1CC, ME3, RIMS2, EHHADH, HMGCS2, ADCY1, GNPNAT1, GANC, HK2, SLC27A4, RXRA, ATF2, ACSL5, ACACA, PLCG1, MTMR14, H6PD, AGL, MAPK9, CACNA1C, MDH1, MPI, CREB3L1, CHUK, PPARGC1B, CRKL, RPIA, PTPN1, KCNMB4, ATP1B4, ADCY3, GALE, GPR119, ATF4, PRKCE, GFPT2, SYNJ1, AMY2A, GPI, KCNJ11, ALDH6A1, PCK2, HKDC1, PYGL, ALDH3A2, GCK, TBC1D4, PGM3, ACAT1, ADCY9, DHDH, ALDH7A1, PTEN, PHKA1, ENO2, BDH2, PHKA2, MAPK1, KL, CHIA, PIK3R5, PHKB, GLO1, ACSM4, PRKACB, HOGA1, PIK3C2G, HAO1, PFKFB2, CREB5, G6PC2, ADCY5, ACSBG1, PPP3CA, SLC2A2, SLC37A4, FASN, PGM1, ATP1B1, PGP, PRPS2, PRKAR2B, MAP2K1, GAD2, CPT1A, MKNK1, CALM1, PRKCB, PRKAB2, BDH1, OGDH, PRKCI, ME1, INPP5B, CD36, SLC27A1, GAPDH, GLYCTK, RXRG, HK3, RYR2, STAT3, AFMID, ENPP1, BRD4, SDHA, RPS6KB2, IDH1, PLCB1, AMY1A, RGN, PDHX, SH2B2, TNFRSF1A, NANS, ALDOB, DCXR, EIF4E, PIK3C2A, INPP5A, GMPPB, INS, SHC3, IRS1, CRK, LDHB, PDPK1, ACSL1, ADCYAP1R1, FH, PIK3C2B, ACOD1, EP300, SUCLG1, MTMR1, PDX1, PFKL, AKR1A1, GCSH, PMM1, GNPDA2, PPP3R1, NOS3, ITPR2, PIP5K1C, FPGT, PIP5K1A, SLC27A6, RPS6, PRKAG1, IKBKB, PDHA1, PIK3CB, SOCS4, RPS6KA1, HADH, PPP1R3B, PPP1R3A, ACSM3, CREB1, GALK1, TRAF2, EIF4E2, MCEE, IMPA1, BPGM, CREB3L2, ACAT2, DLST, TAS1R3, ACYP1, ACOT12, AKT1, EXOC7, ATP1A1, DLAT, PI4KA, PLCG2, G6PC3, HK1, INPPL1, PIK3CD, PLCB4, TALDO1, PIK3CG, PMM2, ITPR1, PCCA, PGAM1, MAPK10, SNAP25, GIPR, IRS2, UAP1, GALM, INPP5K, PGM2, PGK1, PPP1CB, CAT, MTOR, CBL, LDHD, SORD, CRYL1, SDHC, PIK3C3, PRKAG2, GRHPR, IPMK, PLCB2, SOS2, ABCC8, INPP5E, PCCB, BPNT2, IDH3B
